Paper: PMC4517098
Source: Rummagene, which extracts columns of genes from supplementary tables. Genes are given as human symbols even where the study used another organism, and not in the table's order.

Column: chem0021-0136.nxml--Unnamed_0
Genes (8): BBS9, C12orf57, C2, C3, C5, C7, PLAC8, SUPT20H
